Source: Rummagene, which extracts columns of genes from supplementary tables. Genes are given as human symbols even where the study used another organism, and not in the table's order.

Genes (9): LAPTM5, DOCK8, LCP2, WDFY4, CSF2RB, ARHGAP9, BTK, ARHGAP25, IKZF1
Column: 13072_2025_Article_637.nxml-Table_3-Hub_gene

Genes (46): CPLX3, WDFY4, ARHGAP9, LMF1, DOCK8, BIN2, SNX20, TAP2, GIMAP8, GMFG, TCL1A, CHST6, LAPTM5, NIBAN3, SYNDIG1, C16orf54, FOSB, SH2D1A, ENPP2, HLA-DPA1, FLI1, RAC2, CHAD, MRC1, TRIM14, COL7A1, CD3D, GIMAP6, GLB1L2, INPP5J, ASTN2, EFNA1, CELF2, PPP1R16B, NCAPG, PHACTR1, B3GNT7, PYCR1, PIP4K2A, BTK, LCP2, PLIN5, CSF2RB, NLRC3, ARHGAP25, IKZF1
Column: 13072_2025_637_MOESM1_ESM.xlsx-Sheet2-Supplementary_Table_1_The_methylation_and_transcriptome_characteristics_of_52_overlapping_genes_between_SS_and_control_groups

Paper: PMC12557958
